Paper: PMC12596542
Source: Rummagene, which extracts columns of genes from supplementary tables. Genes are given as human symbols even where the study used another organism, and not in the table's order.

Column: mmc4.xlsx-1st_2nd_validation-Table_S3
Genes (7): AXIN1 BAP1 NF2 PBRM1 PTEN RELA UPF1
